Paper: PMC7350589
Gene lists read by software from the paper's tables and supplementary files (Rummagene). Names were converted to human gene symbols, whatever the organism studied; row order is not kept.

Column: 12935_2020_1393_MOESM12_ESM.xlsx-Table_S8_mRNA_PPI_network-node1
Caption: successfully formed clusters through PPI analysis by STRING tool (Fig. 5b and Additional file **12**)  Additional file 12: Table S10. The output of PPI network for candidate snoRNAs relevant mRNAs in TCGA-BLCA cohort
Genes (193): NPAS2, ELOVL6, MFAP5, EFEMP2, FN1, TCF4, ADAMTS14, P4HA3, NRP2, CD248, PIK3C2B, TWIST1, BAG2, LOX, F2R, CSGALNACT2, ANPEP, ANXA6, DKK3, TPM2, NTRK2, FSTL1, EFEMP1, COL6A1, DEGS1, CSAD, AXIN2, RNF217, ARSB, POSTN, CAPN2, KCNE4, ZYX, COL18A1, PDGFRB, LATS2, SLIT2, SPHK1, PRKG1, LY6H, NFATC1, ACVR1, SERPINF1, COL5A3, NOLC1, ISLR, DEGS2, UCHL1, SFRP4, ALOX5, ITGA1, TRPV2, CD2AP, ABCC9, GPR37, GRK5, MMP9, GPX8, TGFBI, COL6A3, ADAMTS12, COPZ2, COPS8, ME3, FAAH, WNT2B, ZNF521, SGMS2, PRR16, COL1A1, ENPP1, GRB7, CCNL2, DPYSL3, SMPD1, NTRK1, TWIST2, TGFB1I1, BACE1, ELN, SGCB, KCNC4, GSN, MDGA1, FKBP10, IGF1, LEF1, TUBB6, DSEL, HPGDS, PSMB9, SRC, AMT, AGTR1, COL11A1, SPARC, NDE1, COL5A2, IDH1, DNAJB4, DPT, RASSF9, GGA1, NCAM1, GUCY1A1, OMD, LUM, COL1A2, ZNF469, COL3A1, LAMB2, MMP14, TNC, ANXA2, ADAMTS6, PTPRD, ADAMTSL1, GLI2, EDNRA, BGN, NCOR1, F13A1, FGF1, COL16A1, ORMDL3, DNM2, LRIG1, HIF3A, PDGFRA, PRND, GPIHBP1, CALU, LAMA2, ARSI, MMP16, SNAI2, PPARG, CCN4, HSPG2, THBS1, EBF1, PTHLH, ADCY7, CTSK, PCOLCE2, COL5A1, PTGER3, GATA3, CCN2, ADAM12, SPON2, ZEB1, PDE10A, CHSY1, COMP, ITGA11, MACF1, GOLT1A, UNC5C, DPYSL2, AMOTL1, MYO5A, CDH11, VIM, P4HA2, CHSY3, CD109, FAM20C, GPR68, ANXA1, PDE5A, CXCL12, GNG4, PLXDC1, WWTR1, SFI1, PLXNB1, TGFB3, TBXAS1, TEAD4, GDPD3, TPD52L1, PDGFC, COL8A1, PAPPA, FBN1, ECM2, COL15A1, CLIP4, GULP1, ADAMTS16, ADCY9, CHST15

Column: 12935_2020_1393_MOESM12_ESM.xlsx-Table_S8_mRNA_PPI_network-node2
Genes (185): ECM1, GOLT1A, ADAMTS16, SEC23A, TGFB3, SGCD, PLOD1, ANXA6, DKK3, ZEB1, COL15A1, CD248, LATS2, CHSY3, ANPEP, P4HA2, TNN, DNAJB4, THY1, CERK, KCNH2, AXIN2, COL5A1, ME1, TMOD1, LYPD6, ATP2B4, COL3A1, HDAC4, NPC1, GZMA, TPM2, DCN, CCN4, DYRK3, HPGDS, TUBA1A, FN1, ANXA1, TWIST1, COL6A1, CDO1, GNB4, SEMA3A, KCNJ8, ACSL5, HSPG2, DPYSL2, COL8A1, ARSB, SULF2, CAPN2, MMP14, ADAM12, CTSK, HS3ST3A1, COMP, PLXNB1, TNC, PDGFRA, SPARC, PRND, SERPINF1, SRC, IGF1, ADAMTS12, NCOR1, MAPRE2, DPYSL3, COL16A1, GRK5, COL11A1, GPR37, ALOX5, CCN2, PLEKHA6, COL1A1, CCDC80, COL5A3, CXCL12, PLA2G6, ANXA2, CDH11, LEF1, HIP1R, UCHL1, RGS2, GLI2, PTGER3, NADSYN1, FOXA1, IGFBP6, ADCY9, PDE5A, EFEMP2, GATA3, LY6H, SMPD1, SAV1, NDE1, PCOLCE2, CDK6, LAMB2, PSMB9, WWC3, GSN, ARHGEF17, LRP1, PPFIBP1, MMP9, ADCY7, ADAMTS14, KITLG, TEAD4, DEGS1, MDGA1, AMOTL1, ANKH, LUM, MMP16, PYGB, LGALS1, PAM, PAPPA, AGTR1, EGR2, KCNE4, SPHK1, MFAP5, SPSB4, EBF1, ZYX, NID2, NPM1, TLE5, PPFIBP2, BGN, COL6A3, ISLR, EVC, DEGS2, LOX, DNM2, CD109, PDGFRB, WNT2B, F13A1, COL5A2, LMO1, COL1A2, NTRK2, CHSY1, RBP1, ALDH1L2, DSEL, ELN, SNAI2, TBX3, TIMP2, SPIRE2, HGF, F2R, ADAMTS6, ITGA1, COL18A1, KIRREL1, ZNF521, BACE1, OGN, FAM20C, GNG4, NFIL3, HSPA12A, ADAMTSL1, PPARG, GUCY1B1, FBN1, FSTL1, GUCY1A1, PTGIS, SLC2A3, FLRT2, THBS1, EDNRA, NR3C1

Column: 12935_2020_1393_MOESM16_ESM.xlsx-Table_S12_splicing_mRNA_PPI_net-node1
Caption: mRNAs (Additional file 10: Table S8). Among them, 361 mRNAs were correlated with two, **16**  Additional file 16: Table S14. The output of PPI network for candidate snoRNAs relevant AS mRNAs in TCGA-BLCA cohortSpearman correlation analysis for candidate snoRNAs and relevant signature with Hallmark gene-set in TCGA-BLCA cohorts
Genes (103): SEC23A, PLCD4, ITGB3, SAR1B, SERPINH1, RPS21, ACTG1, NEDD4L, SRSF7, FBN1, TRAK1, LAT2, RPLP0, ARPC1B, SERPINF1, GSDMD, RUNX2, CD44, PSMC3IP, RPL36, PHLDB1, TRIM69, P2RY6, TPM2, TBC1D8B, TPM1, ITPKB, TTC7B, FBLN5, ALG3, FLNA, DMPK, RASSF8, H2AZ2, IFITM2, TCF12, CAPZB, CALD1, ACTA2, PSTPIP1, SGSM2, ENY2, OST4, LDHA, B2M, BMP1, THOC5, ILK, KLHL5, RNF130, RCOR3, MAP2K7, PTK2, GNG5, PI4KA, P3H1, POM121, SRC, RSRC1, DENND5B, ATP5F1C, DNMT3B, VDAC3, TAGLN, STRA6, SMTN, CABIN1, IL1R1, NCK1, RTEL1, POSTN, TTC7A, PALLD, PRKAR1B, MBNL1, NCAM1, ADAMTS2, TRAPPC2, MYH11, MYL6, COL1A1, RAD51C, GOLM1, FLNB, KLC1, CAMK2D, RPS24, AP1B1, EXOC1, FCER1G, HMGA2, ATF4, LTBP1, ENAH, ROR2, SEC31A, SRSF2, CXCL12, MXRA8, HNRNPC, NCOR2, P4HA3, PLA2G2A

Column: 12935_2020_1393_MOESM16_ESM.xlsx-Table_S12_splicing_mRNA_PPI_net-node2
Genes (108): TMEM258, H2AZ2, CD55, BMP1, P3H1, SEC23A, RNF130, CAMK2G, FLNB, KIF13A, CABIN1, LTBP1, PTGER3, DDX5, SAR1B, MBNL1, ARPC1B, CXCL12, CD44, ATF4, PLCD4, FBLN1, GOLM1, CAPN2, MOGS, CDC37, MEFV, PPP1R14A, CALD1, IFITM3, RPS21, TPM2, SGSM3, BICD2, RTEL1, SRSF2, RPLP0, RAD51C, RPS24, EXOC7, EIF3G, ILK, CREM, FBN1, ARHGEF25, TPM4, HMG20B, NEDD4L, KLHL21, CAPZB, HNRNPC, BLOC1S6, ME3, TES, HDAC10, GNG5, GSDMD, PIK3R2, POM121, FLNA, CD33, MID1, TECR, ITGB3, PTGIR, IL1RAP, RUNX2, ALDOA, CLCN6, TPM1, ACTA2, ATP5F1C, KIF1B, SRSF7, MYH11, AP2S1, RPL36, TAGLN, CAMK2D, FCER1G, TSPO, MYL6, COL1A1, PTK2, NCK1, HIRA, TBC1D8B, SEC31A, PAK1, PI4KA, RUNX1, FAAP100, SVIL, PLA2G6, UBTF, TAF6, DCN, SPAG9, TRIM29, MXRA7, RBP1, TRAK1, MAP3K7, B2M, AAAS, MND1, SRC, KLHL5
